Paper: PMC6728179
Source: Rummagene, which extracts columns of genes from supplementary tables. Genes are given as human symbols even where the study used another organism, and not in the table's order.

Column: v1.xml-Table_1-Agent
Genes (16): ABCB1, ABCC4, ARHGEF10, CCNH, CYP3A5, FGD4, GPX7, GSTP1, GSTT1, ICAM1, PPARD, SERPINB2, SLC12A6, TUBB2A, VAC14, XRCC1
